Paper: PMC11574289
Gene lists read by software from the paper's tables and supplementary files (Rummagene). Names were converted to human gene symbols, whatever the organism studied; row order is not kept.

Column: 41598_2024_80185_MOESM1_ESM.xlsx-table_1-Hub_gene_name; 41598_2024_80185_MOESM2_ESM.xlsx-Sheet1-GeneName
Genes (24): TUBB, RCN2, TUBB4B, YWHAH, MYO5A, PRKCB, TIMM8B, TUBB2A, RBM3, YWHAZ, CALM1, UQCRC1, HNRNPK, VDAC1, NDUFA5, PSMA3, SRSF1, AP2M1, POLR2K, MDH2, TAGLN3, GRIA3, UQCRC2, LSM4
